Gene lists read by software from the paper's tables and supplementary files (Rummagene). Names were converted to human gene symbols, whatever the organism studied; row order is not kept.

Genes (43): RPA3, NEMP1, NSD2, HIP1, NEK2, NFE2L3, NCAPD2, DHFR, RBL1, FEZ1, MMP13, BRCA2, TRIB2, NCAPG, CENPA, CENPE, CEP55, TOP2A, HMMR, ORC1, CDKN3, GPR19, STMN1, ASPM, ERVMER34-1, POLE2, NDC80, ZCWPW1, DLGAP5, CENPF, CDK1, FIRRM, DIAPH3, TK1, SPC25, PAK2, MKI67, FANCI, CDC45, DEPDC1, KIF14, NUP62CL, GLI1
Column: ijo-49-06-2255.nxml--Gene_symbol
Caption: specimens, as determined using ESCC expression data (GEO accession number: GSE20347; Fig. 6 and **Table III**)  Downregulated genes in si-MMP13-transfected ESCC cell linesTE9MMP13CENPFKIF14GPR19CDK1CEP55CDKN3TOP2ANDC80DLGAP5FANCITMEM194ANEK2GLI1HMMRASPMORC1SPC25TRIB2NFE2L3FEZ1NCAPD2WHSC1ERVMER34-1CENPEZCWPW1DIAPH3RPA3CDC45NCAPGTK1C1orf112CENPADEPDC1STMN1HIP1POLE2DHFRNUP62CLPAK2LOC100129361RBL1MKI67LOC81691BRCA2

Paper: PMC5117997
